Gene lists read by software from the paper's tables and supplementary files (Rummagene). Names were converted to human gene symbols, whatever the organism studied; row order is not kept.

Genes (802): PTGES3, CRYZ, CLSTN3, CBX3, KRT18, PDCD6, SRSF6, GRB2, IGFBP4, LMAN1, TUBB4B, SSRP1, SERPINE1, GALNT2, TNC, GDI1, CDC42, RBBP4, MET, TUBA1A, PGM1, BANF1, PGK1, PARP1, RBM3, TBCA, MDH1, PPIA, USP5, HNRNPR, BOLA2, CRK, GNPTG, GSS, HSPA13, UGGT1, XRCC6, GPI, DKK3, PLOD3, CDCP1, OAF, ABHD14B, S100A6, APOA2, DLK2, SH3BGRL, RANGAP1, RUVBL1, H1-4, LGALS1, APLP2, BTD, H1-5, AHCY, PSMC6, XPO1, PHPT1, FKBP10, SPRING1, MYH9, RPS5, UBE2L3, VCL, CFD, GSTO1, SRSF1, ACO1, ACTR2, GBA1, SEMA3C, VIM, ERAP1, VCP, ASPH, PFAS, PPT1, COL4A1, MDK, DYNC1H1, PTMA, RELN, TRIM28, YWHAB, ADAM10, AREG, CHST14, SUB1, VASP, UBE2V1, EEF1D, HNRNPA2B1, PGLS, PSMC4, IMPA1, XRCC5, MAGOHB, LTBP3, PDGFB, CNN2, IGF2R, PTBP1, CPE, EFEMP1, RNASE4, RPLP2, ICAM5, RCC2, FN1, TCP1, WDR1, HNRNPK, PPIC, ANXA1, CMPK1, ALDOC, RAN, VGF, NDST1, APRT, NBL1, MELTF, LOXL2, PSMD11, LAMB1, NIBAN2, RPS2, SEMA6C, TPD52, MAP4, DBI, FSTL1, KPNA2, RO60, HSPG2, RTN4R, HSP90AB1, ATP6V1A, ARPC4, GDI2, PTK7, CPA4, DBNL, HYOU1, TIMP2, SKP1, EPHB2, HARS1, SECTM1, CORO1B, PAICS, STRAP, UGP2, ADISSP, DSC3, GLOD4, CALR, CAPZB, CFL2, CTSD, CTSB, CD109, EIF3D, TFPI, H4C1, PSMC1, LTBP4, GALNT10, XPNPEP1, RPL5, GSTP1, GGH, PDXK, CCN1, CHMP1A, CLTC, TPR, AXL, PSAT1, ARPC1B, EHD1, DDR1, MACROH2A1, FJX1, RUVBL2, NAP1L1, STIP1, MAN2A1, PSG9, PCSK1N, CD9, QSOX2, PIK3IP1, RCN1, GANAB, PEPD, SHISA5, DYNC1I2, ATP5F1A, RANBP1, PTMS, EIF6, RPS16, FABP5, PRDX6, NPNT, EIF4G1, MANEA, QSOX1, HMGA1, MICA, CHORDC1, SDC4, MYDGF, MINPP1, ARPC2, B4GALT3, YWHAH, SAE1, SSB, ETF1, LUC7L2, ANXA4, HSPA5, PCBP1, TMPO, THBS1, KIF5B, FUBP1, CCT8, SPTBN1, LASP1, NUDT21, CCT5, CSTB, FLNA, PSME3, LTBP2, NECTIN2, RPS19, CNBP, MATN3, HEXA, CXCL8, TPM3, GART, COLGALT1, PFDN2, NSFL1C, UBAP2L, EEF1B2, LDHB, SERPINH1, GALNT7, B3GAT3, PSMA2, PSMB1, MAMDC2, ACTN1, YWHAG, PLAU, UBA1, DHX9, PYGB, TNFAIP6, PSMD3, KTN1, SUMO1, RPL22, AGRN, ARHGDIA, SRP14, UBE2D3, KPNB1, FKBP4, PEBP1, LAMA5, MSN, EZR, RGMB, CLSTN1, NONO, IQGAP1, FAT1, PABPC1, ELOB, DSTN, TINAGL1, FSCN1, CRIM1, CST3, MYH10, PLEC, NOTCH2, COPE, COL1A2, PDCD5, CARS1, ANG, ATF6B, DNASE2, RPS4X, ATP6AP2, MGAT1, PVR, HNRNPH1, GALNS, ZYX, CHST10, LAMC1, DSG2, TGFBI, APP, DPP3, UBA2, FAM3C, TNFRSF12A, NEDD8, DYNLRB1, SEMA3A, YBX1, SOD1, SMS, ITGB1, LARP1, LMAN2, LGMN, ADAM15, SPINT2, SGCE, XYLT2, RPS17, FSTL3, EEF2, CCT4, PPME1, TPM4, LMNA, CDC37, HSPA4, HDGF, VAT1, ADAM9, IPO5, CSE1L, EIF3I, GDF15, CAND1, BCAM, ACAT2, COCH, PSPH, FH, CADM4, NRG1, HSPB1, ITGA3, SLC39A10, TUBB8, CCT7, PPA1, CTSC, EFTUD2, BMP1, CAPZA1, AK2, MATN2, PPP2R1A, NUCB1, IGFBP7, NANS, SLC3A2, MTAP, PSMA7, H2BC26, HSPE1, CNPY2, PLS3, VEGFA, NACA, HLA-A, PLIN3, LMNB1, FKBP1A, NID1, MGAT5, PSMC5, MANF, FKBP3, LSR, NAA15, PSAP, RPS6, LDHA, CLU, RNH1, SLC38A10, LRRC59, NUCB2, NARS1, FASN, HSPH1, PPP5C, PADI2, GBE1, SYNCRIP, HAVCR1, PSMB6, COL18A1, ROBO1, ILF3, KIAA0319L, MYL6, RPS7, PRSS23, CTSL, SF3B2, MGAT2, TLN1, OS9, HNRNPA3, YWHAZ, DCTN2, CCT3, PSG4, GOLM1, IFI30, FAM3A, ADAM22, ANXA6, ADAM17, DNM1L, B4GALNT1, C1QTNF3, CTSA, PROCR, PSMB5, PKM, STMN1, PDIA4, HNRNPC, PGAM1, DAG1, SEMA4D, MCM6, ENTPD6, NPTX1, BASP1, COL4A2, PSMA6, ERP29, UBE2N, NPM1, RPL10A, TARS1, PAFAH1B1, CALU, RPS3A, SEPTIN7, CANT1, ANTXR1, MRC2, ACOT7, CAPN1, TUBB, CHID1, TIMP1, ALDH9A1, THOP1, JAG1, MAN1B1, NUTF2, CA11, CLTA, JPT1, RSU1, SEZ6L2, TXNRD1, ACTR3, PCOLCE2, L1CAM, TGFB1, CS, C1QBP, LGALS3BP, RNASET2, IST1, MAT2B, OSMR, TBCB, NEU1, B3GNT2, EXTL2, PRDX5, MAT2A, LTA4H, PDCD6IP, BLVRA, TKT, EFNB1, HNRNPL, TAPBP, IGF2, DUT, RAB5C, ABRACL, PRDX3, YWHAQ, AKR1A1, PTPRK, ENOPH1, FDPS, FBLN1, HINT1, GLO1, TAGLN2, NRP1, PCBP2, AASDHPPT, RPS28, PGD, PTPRS, RNPEP, RPSA, AK1, ERP44, RPS18, B4GALT4, TXN, MAN1A1, ECHS1, HNRNPDL, CAP1, TPT1, PSME2, CD44, SPP1, DPYSL2, ADSL, B4GALT1, ERH, FLNB, CACYBP, ATIC, EIF3B, CNDP2, OTUB1, USP14, TXNDC17, TXNDC12, ACLY, ESD, APEH, NPEPPS, GAS6, MANEAL, ADSS2, GRN, SUMO2, EXT2, MIF, CTSV, ACTB, CFL1, SPTAN1, NUDT5, EPRS1, SFN, PLOD1, TUBA1C, EEF1G, HSPA8, PYGL, MICB, SEPTIN11, GAPDH, REXO2, PA2G4, SF3B3, PSMC2, IGFBP6, CD59, STC2, ALYREF, PNP, PCNA, MT2A, HNRNPU, EIF4B, PRKCSH, SORT1, CTSZ, CTSH, DSC2, ALCAM, GSN, SFPQ, COL6A1, MATR3, CAST, APOA1, P4HB, SRSF3, GNB1, EEF1A2, LMNB2, TMEM132A, EDF1, PRMT1, PDIA3, ARPC3, TNPO1, TOR1B, ATP6AP1, PRDX2, HSP90B1, SRPX, TCOF1, CTTN, FAM20B, DDAH1, HSPD1, CCT6A, CBR1, G3BP1, SDF4, MDH2, TWSG1, CDH2, TPI1, AARS1, SIL1, PRSS22, CANX, TMSB4X, RAB1B, CXCL1, CYRIB, NME2, PAM, MBTPS1, SERBP1, SNRPF, VCAN, LDLR, SDCBP, GLA, NPC2, ANP32A, LIF, EFNA1, PSMD5, POMGNT1, NOLC1, APLP1, DCBLD2, EIF3A, TPD52L2, EXT1, G6PD, TALDO1, PLS1, SRSF7, CPNE8, SH3BGRL3, ELOC, PPIL1, PLXNB2, GPC1, GMFB, TXNDC5, PAFAH1B3, RDX, NUCLEOLIN, SUPT16H, PFDN5, AKR1B1, GOT2, DDB1, PLAUR, KHSRP, LRRN4, COL6A2, ENO1, PSMA3, FGFR1, NASP, KARS1, TPM1, MEGF8, RPS21, PCMT1, DDX17, DNAJC8, CCT2, HMGB2, SRSF2, CHST3, RPL12, SNRPE, ADGRG6, PTPA, GM2A, ATP5F1B, ACTR1A, VPS35, HSP90AA1, MCAM, MKI67, SERPINB6, KIRREL1, INHBA, PRDX1, POFUT1, C3, ACTN4, CORO1C, B4GAT1, LFNG, PFN1, LRP6, BTF3, EIF4A1, RPS3, DFFA, PDIA6, HNRNPF, HSPA9, SNRPD2, ATRN, ARCN1, GLG1, PTPRU, RACK1, COL12A1, U2AF2, MGAT4B, EIF3G, PDGFC, MTPN, CLIC1, ISYNA1, S100A11, IDH1, H2AX, UFC1, ANXA5, PFKP, ALDOA, P3H1, APEX1, BSG, PRCP, OLA1, RPS12, AHSA1, SHPK, UXS1, TFRC, METRNL, H2BC14, TUBB3, UAP1, PROS1, HPRT1, RBP4, QPCT, CHMP4B, AHNAK, EFNA5, HEXB, PARK7, RPLP1, HNRNPAB, TGOLN2, AKAP12, PITPNA, TWF1, LAMB2, COTL1, NEO1, CRTAP, CD81, LAMC2, EGFR, ENO2, AIFM1, MAPRE1, HNRNPD, BPNT1, ILF2, PPIB, PTPRF, NUDC, SEMA4B, DDX39B, TGM2, C1QL4, PSMC3, B2M, TUBA4A, YWHAE
Column: mmc3.xlsx-secretome_24h_n2_all_proteins-Unnamed_1

Genes (924): ICAM1, MYL6, PDIA4, TPM3, LFNG, SEPTIN7, RPS7, DAZAP1, SUMO2, ARPC3, VTA1, GAS6, APLP2, CTSV, AKR1A1, HYOU1, NUDT21, FGFR1, TWF2, PTPRJ, NQO1, DCBLD2, RPL9, NSFL1C, GLOD4, PACSIN2, HAVCR1, ARCN1, SNX9, BSG, DAG1, AREG, COPZ1, ALCAM, ASPH, PPA1, PCBP2, TUBA1A, GSN, KIF5B, GOT2, CAST, KRT18, MRC2, EIF3A, TSN, PIN1, PA2G4, PFAS, GM2A, EIF6, CCT5, DKK3, SUMO1, GNS, EDF1, REXO2, RNPEP, TNFRSF12A, CAPZA1, YBX1, CASP3, GSS, YWHAQ, HSPE1, ANTXR1, CRYZ, NUTF2, TCOF1, HSP90B1, EEF1D, MAGOHB, AHSA1, PSMF1, IMPA1, CLIC1, H4C1, NRG1, MAT2A, STC2, PITPNB, GBA1, QSOX1, NR2C2AP, RPS16, NEO1, HEXA, PAFAH1B1, GLA, ERP44, PFDN5, CPA4, ACTB, CFL1, HMGB2, SH3BGRL3, DLK2, TALDO1, HSP90AB1, RACK1, PSMC4, PTPRF, PABPC1, DLG1, C1GALT1C1, COL6A1, GDI1, HSPD1, RBM3, FAM20B, DCTN2, NARS1, SF1, PGK1, EFNA5, KIAA0319L, IFI30, EIF4A1, RBM8A, PPIB, CTSD, CCT8, XPNPEP1, ESYT1, KARS1, FAT1, ADSS2, ATP6V1A, NRP1, PEPD, GALNT1, SNRPA, TGFB1, RPLP2, ANXA1, NPEPPS, CNPY2, SFPQ, SUMF2, MANEA, ACAA2, VCL, RHOC, PYGB, OLA1, SORT1, PYGL, PSME1, PCMT1, DPP3, PDIA3, RNASET2, NPC2, SHMT2, SF3B3, APOA1, COLGALT1, DCTPP1, PGD, GNPTG, EIF2S1, SHPK, SUB1, FKBP3, MANF, STAM, PDXK, SAE1, OS9, FKBP4, PGM1, IPO5, GRB2, ETF1, PPIA, SEMA3C, EXT1, LMNB1, APEH, AIFM1, CNBP, DSG2, FN1, PTPRK, SRSF2, PDCD6, CUL2, PAFAH1B3, TPD52L2, TAPBP, IGF2R, ELOC, B4GAT1, DSTN, ADAM9, TUBB, GLG1, BROX, SEMA4D, SDCBP, COPS4, CTSL, MAPRE1, CSTB, NIBAN2, SEC23A, TNC, SIL1, SEMA3A, RAB14, ISYNA1, RAB1A, SEPTIN9, CDC37, COTL1, JAG1, EIF3D, UBXN4, CTTN, KTN1, PAICS, FDPS, RPSA, DDX39B, TGM2, SLC3A2, HNRNPDL, DYNC1I2, SND1, GRPEL1, PSME2, GART, SGCE, RBP4, TARS1, PRCP, COPS2, EGFR, TUBB4B, VCP, EIF3I, PSMC5, CCT6A, COL18A1, RPA1, PPP1CB, CAP1, ACOT7, SLC39A10, UBA3, TGFBI, CHORDC1, HNRNPD, PTGES3, COPE, EZR, PTMA, FABP5, ACO1, ELAVL1, CHMP1A, ATP5F1B, CANT1, ADAM17, PSMD5, PLS3, ACTR1A, IDH1, PIK3IP1, CTSC, ATP6V1B2, RPL27, CSRP1, RNASE4, TGOLN2, SNRPD2, PLOD1, ATF6B, LRRC59, PFKP, PSMC6, GOLM1, MCAM, LTBP2, XRCC5, PLXNB2, EEF2, ACO2, FAM3C, TNFAIP6, COL1A2, PUF60, YWHAZ, RAB5C, BMP1, PRDX6, PTPRS, FLNB, PPIL1, EEF1G, SPTAN1, ERP29, PRMT1, RPS28, RCC2, PSME3, PCOLCE2, SEPTIN11, PPME1, PGM2, RELN, TXN, TXNDC12, PTBP1, CNN2, SMARCC2, PTMS, ACTN4, CHST14, MTHFD1, APRT, NUCLEOLIN, MACROH2A1, NUCB2, CTSA, METRNL, GSTO1, AP2B1, APP, HNRNPU, COPB1, TOR1B, MGAT2, FSTL3, TCP1, IQGAP1, LRP6, ECH1, ATP6AP2, TIMP1, ITGB1, CFD, AGRN, LDHA, ECHS1, B3GAT3, INHBA, MBTPS1, HDGF, GRN, PHPT1, TBCA, CLTA, CST3, GSTP1, PRDX2, HNRNPR, ANXA4, SNRPD3, FLNA, MGAT5, THBS1, RPL3, CPNE8, MAP4, HSPB1, PGAM1, RTN4R, CHID1, SERPINH1, MRTO4, CS, RPS11, VAT1, PROCR, HNRNPA3, ADAM15, PPP2CA, UBE2L3, RUVBL1, UBE2V1, SYNCRIP, CD109, RNH1, JPT1, GANAB, S100A11, IST1, EIF3E, FUS, GDI2, CLIC4, MIF, G3BP1, ATIC, FARSA, LGALS3, CRTAP, HSPG2, AKAP12, PFDN4, GNAI2, IL18, NID1, APLP1, TINAGL1, TUBB8, TLN1, XYLT2, DDR1, CBR1, TUBB3, PLA2G15, RANBP1, AK1, CORO1C, COL12A1, NOLC1, NCKAP1, VIM, OSMR, ACTR3, TAGLN2, B2M, GALNT2, PPIC, TRA2B, SECTM1, UGGT1, C1QTNF3, STMN1, NACA, IGFBP2, YWHAE, YWHAB, STRAP, SLC38A10, TRA2A, VDAC2, PRKCSH, SEZ6L2, BCAM, DPYSL2, RPL6, NEDD8, LUC7L2, SF3B2, EEF1B2, SPP1, PGLS, HLA-A, NECTIN2, ENO2, GAPDH, CDC42, PARK7, RPL5, RPL4, EIF3G, PDLIM5, LMAN1, NBL1, CNN3, RANGAP1, PLEC, ALDOC, GGH, C3, CBX3, OAF, WSCD1, MGAT1, CZIB, POMGNT1, PVR, PRDX5, B4GALT3, HSPA8, SERBP1, EFNB1, ABHD14B, TNPO1, AHCY, YWHAG, OTUB1, PAM, SHISA5, LTA4H, PCNA, B3GNT2, CLSTN1, CALU, LAP3, HSPA5, EXT2, PLAUR, MINPP1, L1CAM, ECE1, DYNC1H1, TWSG1, LAMA5, SEPTIN10, TFRC, HK1, SEMA4B, ILF3, TFPI, H2BC26, UBE2N, UGP2, TXNRD1, TMEM132A, PLIN3, ATP5F1A, GALNT7, POFUT1, LOXL2, PBDC1, CD9, DYNLRB1, HSPA13, H1-2, HMGN1, ANXA7, ARPC1B, LDLR, FBLN1, DSC2, DBN1, CLSTN3, EPRS1, FXYD2, ATP6AP1, PSMD7, MSN, MYDGF, RDX, MATN3, NONO, CXCL1, SPTBN1, PLAU, HNRNPC, RAB7A, MCM6, PSMD11, DBI, ANXA5, RPS21, RPS3A, ANP32A, PRDX1, COCH, QSOX2, CAPN1, S100A6, CLTC, MAN1B1, CHST10, CXCL8, RPS17, BASP1, MDK, BANF1, PEA15, DDAH1, SKP1, EIF4G1, COL6A2, SOD1, MET, CCT2, SEMA6C, ALDH9A1, PPP5C, GPS1, SRSF1, ASAH1, TPT1, HNRNPAB, SRPX, DSC3, FKBP10, DFFA, PROS1, WDR1, EIF3B, PRSS23, SERPINE1, LIF, BPNT1, B4GALT4, CADM4, EXTL2, ADSL, RGMB, PSMD1, NASP, MICA, NME1, ANXA6, LDHB, TWF1, C1QL4, LAMC1, PDIA6, RAB6A, CALR, SH3BGRL, MYH10, C1QBP, LGALS1, PKM, C1RL, CDH2, CSE1L, ALYREF, GLO1, COPS5, CD81, U2AF2, GALNS, RPL12, NUDC, PCBP1, ESD, VASP, UBA1, MAN1A1, BTD, GALNT10, PEBP1, MAMDC2, CCT7, RPL23, CAPNS1, SMS, TPD52, PDCD6IP, GALNT14, EIF4B, USP14, ENO1, EFTUD2, HNRNPL, G6PD, PSMA7, SFN, CTSB, SNRNP70, RUVBL2, SPRING1, ADGRG6, SERPINB6, RCN1, DNM1L, TKT, TPI1, GDF15, SDC4, TMPO, STIP1, CAPG, PADI2, PRDX3, GNB1, ROBO1, PSAT1, TPM4, B4GALNT1, CRIM1, RPS20, HSPA9, APEX1, DDX21, MACF1, CDCP1, GPI, IGFBP6, SSB, PTPA, NME2, PSMC1, BOLA2, LGALS3BP, SEC24C, RPS12, CMPK1, TXNDC17, IGFBP4, XPO1, APOA2, PSMC3, ANG, CRK, LMNA, DDB1, ABRACL, THOP1, RPRD1B, HPRT1, KPNB1, CYRIB, H1-5, TXNDC5, ADAM10, DUSP3, DNAJC9, CCT4, IGF2, EFEMP1, EFNA1, SSRP1, SARNP, RAP1B, FASN, SF3A1, FUBP1, VEGFA, PFN1, SRSF6, TMA7, COPS8, H1-0, CCT3, HARS1, DCD, P4HB, ERH, CACHD1, COPB2, MAN2A1, VCAN, RPS5, PSMC2, KPNA2, RARS1, CA11, RPL23A, PDGFC, VPS35, RBBP4, ARPC4, ASNS, LASP1, TRAP1, COL4A2, CNDP2, PPP1CA, AHNAK, RO60, TMSB4X, CD59, IPO9, APOC3, RPS3, PAFAH1B2, CHST3, MEGF8, RAB2A, DHX9, FAM3A, ILF2, FH, SDF4, HNRNPUL2, A4GALT, CANX, CAPZB, GSPT1, GMFB, SNRPE, DDX5, LAMB1, PSMD3, UXS1, QPCT, CLU, TPR, SRSF3, KHSRP, LRRN4, CCN1, NDST1, RAN, XRCC6, MDH2, PARP1, AXL, HNRNPK, CCDC124, MANEAL, S100A10, PSAP, NPM1, PTK7, CPE, LTBP4, TIMP2, MKI67, HIBCH, YWHAH, HSPA4, LAMC2, PCSK1N, HEXB, AK2, PSMD2, PNP, ACTR2, H2AX, AKR1B1, MTAP, MATN2, HNRNPM, HNRNPA2B1, PTPRU, XRN2, COPG1, LTBP3, HSP90AA1, HNRNPUL1, HSPH1, DDX17, ENTPD6, HNRNPH3, NUCB1, HMGA2, UBA2, NAP1L1, AARS1, MT2A, DUT, PLOD3, PPP2R1A, TUBA1C, KIRREL1, COL4A1, H1-4, RSU1, NAP1L4, GPC1, USP5, LMNB2, YBX3, ITGA3, GAL3ST1, LAMB2, ALDOA, MYH9, TRIM28, CAPN2, ACAT2, USP7, NOTCH2, CTSZ, CAND1, MGAT4B, ANP32B, HNRNPH1, LMAN2, NPNT, VGF, ACTN1, PDGFB, MATR3, HMGA1, SUPT16H, SPINT2, SRSF7, ARHGDIA, CORO1B, B4GALT1, NPTX1, DNAJC8, FKBP1A, API5, UAP1, IGFBP7, VARS1, PITPNA, DNASE2, CD44, MELTF, CFL2, ATRN, PSG4, PPT1, MDH1, PFDN2, TCN2, CAPZA2, MTPN, CTPS1, LGMN, P3H1, TFPI2, H2BC14, CTBS, CTSH, UFC1, LSR, ACLY, EEF1A2, RPS19, ADAM22, PDCD5, PRSS22, RPLP1, TBCB, HNRNPF, CYFIP1, FSCN1, CACYBP, CPSF6, TUBA4A, RPS18, NAPA, ARPC2, PSG9, HINT1, RPL10A, ERAP1
Column: mmc3.xlsx-secretome_24h_n2_all_proteins-Unnamed_3

Genes (892): ANP32B, PPP5C, MAN1A1, EXTL2, B4GALT4, RPL10A, PAFAH1B1, ANXA6, EIF6, GNPDA1, HNRNPC, HNRNPK, SDC4, PCNA, PPP1R7, CALR, IGF2R, MDH2, YWHAB, NUCB2, AXL, THOP1, FLNB, GOT2, COL1A2, SNRPD3, FKBP4, RUVBL1, PDLIM5, NBL1, SPTAN1, TAPBP, HNRNPH3, PSMD2, MATN2, HNRNPU, YWHAQ, MAMDC2, H2BC26, ADAM15, PSMB1, COL18A1, PFDN2, PSMD3, FKBP3, CHST3, ADAM10, RELN, AKR1B1, MANEAL, CLTA, HK1, PTPRF, ALDH16A1, DSTN, HINT1, UAP1, ENTPD6, LFNG, SMS, GPI, DCBLD2, HYOU1, IDH1, ARCN1, LRRC59, ESD, OSMR, SERBP1, IST1, PTMA, SRPX, C1GALT1C1, PAIP1, NOTCH2, VCAN, PSME1, CDH2, UXS1, KHSRP, GLOD4, SUB1, BASP1, ACTN1, SHISA5, EIF4B, GALNT2, GDI1, C1QL4, CADM4, GART, CDC42, LAP3, ICAM1, GLG1, HAVCR1, LOXL2, NME2, VCL, GGH, PIK3IP1, CFL1, EIF4A1, PLAUR, LTBP3, NANS, IPO7, PCBP2, ROBO1, XYLT2, PSMD1, TMPO, UBE2N, DFFA, SFN, PA2G4, PFKP, GALNT7, FSTL3, SGCE, YWHAG, PPIC, ATRN, PPIL1, LIF, HSPE1, ABRACL, TFPI, YWHAH, SEMA3A, SEPTIN9, TFPI2, RUVBL2, MTHFD1, APLP2, APOA2, HARS1, AKR1A1, CRK, LRRN4, UGP2, PSMA3, HSP90B1, TUBB, SAE1, H1-5, RPS28, NUCLEOLIN, SNX12, CDCP1, PROCR, LMNB2, HNRNPUL2, CTPS1, ACTR2, MCAM, PGLS, SERPINB6, CAPZA2, AHSA1, DLK2, MACROH2A1, PYGL, COCH, SCFD1, TRIM28, BPNT1, RAB5C, SEPTIN11, DCTN2, FSTL1, MGAT4B, CCT8, ETF1, CHST14, LAMA5, PROS1, APP, SEPTIN7, EIF2S1, NID1, ALYREF, MAN1B1, DDX5, ANTXR1, SRSF3, NSFL1C, EIF3D, SHPK, LRP6, ATP6V1A, RPLP2, NONO, SNRNP200, PDCD5, IGF2, RBP4, DNASE2, CTSZ, SPRING1, MATR3, TGFB1, CTSA, BTD, NPTX1, NASP, VGF, RDX, STC1, ITGA3, TLN1, COL6A1, DDAH1, TCP1, PSMD7, RPLP1, CNDP2, COPE, XRCC5, COPS8, CCDC124, MYL6, DDB1, HNRNPUL1, DAZAP1, GRB2, SRSF1, PAFAH1B3, HNRNPA3, PFDN4, PITPNB, MICB, ANXA7, TUBA4A, GPC1, CLN5, MINPP1, PPP1CB, CBS, CD109, CAP1, RAB7A, HSPH1, PCBP1, HDGF, NRDC, TUBA1C, GAL3ST1, SNRPD2, LTA4H, RTN4R, NACA, HNRNPF, GLO1, XPNPEP1, TIMP1, IMPDH2, FJX1, MT2A, NOLC1, HPRT1, PVR, G3BP1, PPIA, RPRD1B, PAM, PLXNB2, PPT1, TBCA, TMEM132A, KIAA0319L, TGFBI, VEGFA, FXYD2, JAG1, H1-2, COTL1, ERH, PDGFB, B4GALT1, FH, GM2A, OLA1, MAT2A, TFRC, UBA2, S100A11, GMFB, QPCT, SRSF7, HNRNPD, CRTAP, KIRREL1, MGAT2, MRC2, EFEMP1, PPP2R1A, ANP32A, ATP6V1B2, MYG1, COL4A1, CLTC, PSMC2, SPINT2, RPL22, XRN2, IGFBP7, MYDGF, PUF60, CPD, STMN1, PAK2, PRSS22, PSMC3, AGRN, CHST10, LAMB1, SORT1, PTPRK, B3GAT3, FGFR1, ELOC, OS9, PCOLCE2, ALDOC, DAG1, B4GAT1, GSN, TGOLN2, PCSK1N, CTSD, EEF2, FASN, CLIC4, U2AF2, GFUS, DDX39B, ADGRG6, CCT6A, MGAT1, ATP5F1B, GNS, LGALS1, CS, MIF, CLSTN1, PADI2, TNC, PSMB5, GNPTG, EFTUD2, RPSA, LAMC1, S100A6, CPE, PRDX6, ALDOA, VAT1, ACTN4, DHX9, STC2, HSPA13, TBCB, MICA, RNH1, UBE2L3, TPM4, EXT1, VCP, ADAM17, FN1, CA2, PFAS, PSMA7, UBXN4, ATP6AP2, TPD52, PARP1, CMPK1, SPTBN1, LMNA, FKBP1A, RPS5, RAN, HNRNPH1, CNPY2, COL6A2, HEXA, USP14, ADAM9, RPA1, PLS1, TUBA1A, DSC2, APEH, CST3, CHMP4B, RBM39, C1QTNF3, PGM2, EIF3J, MDH1, CAPN2, CALU, HSPD1, LMNB1, SERPINH1, DUT, NUDC, HMGA1, ILF2, MATN3, TIMP2, COPZ1, VPS26A, SRSF6, QSOX2, GRN, AK1, CACYBP, SUPT16H, AARS1, AK2, CUTA, TPM3, LDHA, RPS3A, COLGALT1, ACTR3, USP5, TARS1, NHERF1, PTGES3, PYGB, IFI30, RCN1, MAPRE1, PNP, MTAP, PLOD1, NUDT21, ANG, FABP5, ATF6B, IQGAP1, PDIA6, PSME3, PLIN3, ENO2, AKAP12, PGD, CAPZB, MELTF, EIF3B, EIF3E, IMPA1, SYNCRIP, BCAM, GBA1, CCN1, TCOF1, SEC23A, DSC3, SH3BGRL3, PIN1, TWSG1, PSMD14, POMGNT1, PDIA3, TWF1, ERP29, RBM8A, DPYSL2, CTSC, STIP1, ITGB1, MACF1, PPP1CA, L1CAM, ARPC2, TNFRSF12A, HNRNPDL, RACK1, APRT, PDIA4, DYNC1H1, CTSV, IGFBP2, CFD, PSMF1, GAPDH, PABPC1, PRSS23, XPO1, CCT2, SEMA4D, GDI2, HSPB1, SNRNP70, CHORDC1, ARHGDIA, CTBS, RAP1B, CLIC1, PSMA6, CLU, C1QBP, FLNA, CA11, CD44, NUCB1, EIF3H, BMP1, KRT18, TPD52L2, H1-0, DNM1L, RARS1, LDLR, IGFBP4, HMGN1, SECTM1, ECHS1, H2AX, DSG2, SEMA3C, UBE2D3, TUBB4B, FDPS, SEMA6C, ERAP1, TPT1, PGAM1, EFNB1, GOLM1, ANXA4, IGFBP6, RANBP1, NPC2, CXCL1, PDXK, P3H1, PKM, PEPD, MTPN, TRA2B, TINAGL1, ACLY, CCT3, KPNB1, TKT, CFL2, SLC3A2, ECH1, CD9, MAP4, TALDO1, CHID1, OTUB1, WDR1, CCT4, RPL30, EDF1, CPA4, STAM, CD59, GSTP1, MYH10, ANXA1, ARPC1B, DPP3, PSAT1, HNRNPR, QSOX1, ABHD14B, SH3BGRL, YBX3, DKK3, TAGLN2, CCT5, TNPO1, FAM3A, CRIM1, UGGT1, ILF3, FAT1, KPNA2, PEBP1, PSPH, CSTB, RANGAP1, ICAM5, SSB, SOD1, PTBP1, HNRNPAB, CBX3, DYNLRB1, RPS11, SND1, IPO5, MGAT5, GSTO1, SFPQ, OAF, YWHAZ, PDCD6, PRCP, PREP, HNRNPL, EPHB2, PTMS, EXT2, PSG4, TGM2, CSE1L, RCC2, RNPEP, RPS3, CAPG, SEZ6L2, PFDN5, TPI1, H4C1, FBLN1, CDC37, GALNT4, SIL1, PLS3, SLC38A10, SRSF2, MDK, DDX17, DHX15, DDAH2, NEO1, CNN3, RNASE4, LTBP4, B4GALNT1, PPA1, TXNDC12, UFC1, ACTR1A, SPP1, PRPS1, GSPT1, LTBP2, NQO1, ADAM22, DBI, TNFAIP6, YWHAE, MKI67, PTPRS, NUDT5, TOR1B, DLG1, HLA-A, PLEC, LMAN2, NRG1, APLP1, RPL5, PRDX3, VASP, PSMD5, LSR, NPNT, ARPC4, SKP1, ELOB, PTPA, HSPA9, CORO1B, CCT7, KARS1, SUMO1, NARS1, ESYT1, HSPG2, CXCL8, HSPA5, GAS6, GALNT14, SDCBP, PPIB, VPS35, GALNT1, STRAP, MYH9, DYNC1I2, NIBAN2, RO60, EIF3G, APOA1, ATP6AP1, API5, CTTN, B3GNT2, ISYNA1, SERPINE1, CD81, NDST1, EPRS1, TMSB4X, RPS21, COPS2, C3, A4GALT, PGM1, FARSA, PPME1, EEF1B2, COPG1, PTK7, JPT1, HIBCH, ACAT2, CAND1, PRDX1, DNAJC8, HSP90AA1, ASNS, RHOC, CNBP, LRP11, PGK1, HNRNPA2B1, GALNS, B2M, TXNDC5, NAA15, ALDH9A1, CSRP1, GLA, EZR, PSAP, ENO1, XRCC6, SMARCC2, HSPA8, SLC39A10, LUC7L2, PSMC4, VIM, MAN2A1, TXN, ADSS2, PRDX2, ANXA3, AHNAK, RPS19, EEF1G, S100A10, NUTF2, YBX1, FKBP10, KTN1, EIF3L, RPS16, PSMD11, GALNT10, KIF5B, BANF1, NEU1, ATIC, PSG9, LAMB2, CAPZA1, ECE1, NEDD8, RPL23A, LGMN, DDR1, UBA3, COL4A2, AREG, PRDX5, SUMO2, SF3B2, RSU1, SRP14, HEXB, HSPA4, TXNDC17, AHCY, GRPEL1, TPP1, NPEPPS, ACAA2, LASP1, H2BC14, ACOT7, NAP1L1, MBTPS1, SORD, CAPNS1, CAST, PRMT1, GDF15, ALDH1A3, GNB1, FSCN1, CTSL, MANEA, CTSB, CNN2, RPL12, MET, EIF3A, SSRP1, PTPRU, RPS7, LAMC2, TXNRD1, EFNA1, EEF1A2, PAICS, ANXA5, THBS1, LDHB, TUBB3, ERP44, BSG, CANT1, NPM1, PSMC5, ARPC3, PITPNA, METRNL, DNAJA2, FUBP1, PRKCSH, MSN, HMGB2, ACO1, PTPRJ, PDGFC, TWF2, G6PD, NRP1, UBE2V1, HSP90AB1, PHPT1, FAM3C, PARK7, PDCD6IP, DUSP3, ALCAM, CLSTN3, EIF3I, CTSH, H1-4, TTN, CHMP1A, LGALS3BP, RPS17, AP2B1, SEMA4B, SF3B3, CANX, RPS12, RNASET2, ELAVL1, BOLA2, CORO1C, COL12A1, MEGF8, ACTB, GANAB, PCMT1, PFN1, EEF1D, PLOD3, CYRIB, RBBP4, SHMT2, CAPN1, NECTIN2, B4GALT3, P4HB, UBA1, EFNA5, SDF4, RPS8, APEX1, PLAU, EGFR, EIF3M, GSS, FAM20B
Column: mmc3.xlsx-secretome_24h_n2_all_proteins-Unnamed_5

Genes (947): GPI, GLO1, SOD1, COL6A1, MAP1B, CD109, IGFBP7, PSAP, PCSK1N, CDC42, DSG2, MEGF8, AHCY, FURIN, ACAT2, PFAS, ERAP1, CNDP2, SEZ6L2, IST1, SEMA6C, PGAM1, MAGOHB, ARPC1B, PTPRU, CPA4, RPS18, ACTN4, TTN, ADSL, B4GALT4, UAP1, TUBB3, HMGN1, DKK3, TMEM132A, RPS17, RELN, RPS4X, CYFIP1, TXNDC5, KARS1, LAMB2, ICAM1, PSPC1, PIN1, MIF, LRRC59, FAM20B, MANEAL, LTA4H, CHID1, BSG, CDH2, PSMD5, SFPQ, TAGLN2, ROBO1, SCRN1, FKBP10, LAP3, DDR1, DDX39B, CS, ARPC2, HNRNPUL1, METRNL, ABHD14B, SPP1, DCTPP1, SEC24C, C3, LGALS3BP, GFUS, MTPN, B3GNT2, PSMD6, RPLP1, NPM1, CAST, ATP6V1B2, MANF, PAK2, SNRNP200, KHSRP, PTPRK, ARPC3, DCTN2, SHISA5, G3BP2, PCBP2, GALNT7, SYNCRIP, SERPINB6, CORO1C, EXT1, QSOX1, TPM1, PDCD6IP, RUVBL1, ATP6AP2, P3H1, SNRPE, CHMP4B, CAND1, NAA15, YWHAE, H1-4, CNN2, CNPY2, SLC3A2, ADAM22, PTPRF, NUMA1, TIMP1, FSTL3, PSMD9, FKBP1A, SEPTIN9, NAMPT, PDLIM5, TPD52, PDIA4, ANG, LRRN4, H1-5, FABP5, MET, HSPH1, PPA1, PCMT1, MATN3, NBL1, CANX, YWHAB, ELOB, PLEC, JPT1, NIBAN2, NARS1, ICAM5, HSPE1, CTSL, CA2, TUBA1A, GOLM1, MICA, AGRN, B4GALNT1, SERPINH1, CORO1B, PTPRS, PITPNA, CLSTN1, TALDO1, MAT2A, EIF3I, RPA3, RAB7A, STMN1, TPD52L2, EIF3M, H2BC14, NEDD8, FN1, SNRPA, PITPNB, AIFM1, HSPB1, TUBB4B, LAMC1, HSPA4, CTSV, JAG1, EFNA5, IGF2R, RPA1, DBI, CCT5, CFL2, TBCA, EPRS1, MDH1, CLIC1, DBN1, FUBP1, TNFAIP6, RBM3, TUBA4A, AASDHPPT, TRAP1, ITM2B, PSMD7, VCAN, EGFR, APOA2, HLA-A, FDPS, TIMP2, MSN, L1CAM, NRP1, GDF15, KHDRBS1, MT2A, DNASE2, GDI2, MDH2, LMAN2, PTK7, LTBP2, PPP1R7, RPS7, HSP90B1, MAP4, ANP32B, EHD1, PDGFC, PARK7, VARS1, ADAM17, CRIM1, CD44, IDH1, RPS3A, MYH10, SPTBN1, COPS8, SEMA3C, COL4A2, RPS13, MATN2, CXCL8, SERPINE1, MAN1B1, CPNE1, NEO1, TGM2, GALNS, ACAA2, MGAT5, ATP6V1A, ECHS1, XPNPEP1, FAT1, SUB1, GOT1, LGMN, NRG1, PPP1CA, STC2, NPEPPS, SUPT16H, LSM5, SNRPD3, RAN, WSCD1, DHX9, MATR3, PSMA1, FAM3C, PLAUR, UGP2, P4HB, ALDH1A3, HNRNPAB, TAPBP, PRKCSH, PUF60, TINAGL1, WARS1, GDI1, ACTR3, NANS, SRSF1, COTL1, ATF6B, SUGT1, DNAJA2, HNRNPU, RPS28, GSTO1, XRCC6, ACLY, NUCB1, KRT18, RNASE4, CHORDC1, RPS5, DFFA, FBLN1, PGM2, NUDT5, ADAM10, POMGNT1, PRCP, RGMB, PPME1, TPR, CD81, PSMC2, CMPK1, NQO1, ALYREF, ALCAM, PRSS23, CBX3, RCN1, LAMA5, TNFRSF12A, ANXA6, THOP1, SARNP, VCP, CAPZA1, RPS8, DNAJC8, PEBP1, ATP5F1B, CHST10, H2BC26, NHERF1, LDLR, PDIA6, CAPZA2, IFI30, ARHGDIA, ASNS, APLP2, ERP44, LSR, MBTPS1, PSMD1, OAF, LMAN1, RNPEP, GLOD4, LRP1, FSCN1, NUDC, IL18, CHST14, ADGRG6, WDR1, GLA, AK1, EIF6, COPS2, AREG, HNRNPH3, ENTPD6, PAFAH1B1, OLA1, PRDX3, PSMC3, ITGB1, PFN1, RANBP1, REXO2, EPB41L2, SUMO2, PAIP1, PPP1CB, LIF, RAB5C, PGD, GALNT10, EXT2, MYDGF, VAT1, CAPN1, TPM4, PRDX6, SLC38A10, PKM, FASN, CYRIB, TXNDC17, PADI2, AXL, KIF5B, EIF3A, LOXL2, TBCB, OSMR, MTAP, ATIC, EFNA1, RPS20, YBX1, CTPS1, CD59, RBM8A, GGH, CFD, CRK, MCM6, SORT1, RPL12, LASP1, FLNA, TUBB6, PSMC6, CLSTN3, EIF3H, SH3BGRL3, NOTCH2, PLOD3, MTHFD1, TUBB8, PFKP, GAL3ST1, TLN1, LAMB1, HSPA9, G6PD, PLS3, MRC2, EIF3L, XRCC5, FJX1, FLNB, ELOC, MAN2A1, PSME1, DYNC1I2, PSMA2, CAPG, FKBP4, EIF3E, G3BP1, DSC3, SRSF6, KIAA0319L, C1GALT1C1, NACA, CCDC124, GRB2, PSMF1, PSMC5, HNRNPL, PHGDH, EIF3G, RPS21, RBP4, SRSF7, TKFC, NAP1L4, FKBP3, TUBA1C, PRMT1, SECTM1, RBBP4, CALR, PHPT1, HNRNPF, HNRNPR, MAPRE1, MACROH2A1, YWHAQ, AHSA1, CTSH, ENO1, DCBLD2, CTSD, MYH9, MYG1, VCL, NAP1L1, IPO7, SEPTIN7, APLP1, CXCL1, SIL1, CADM4, EEF1A2, DLK2, PPIL1, PYGB, PPIA, TXNRD1, HEXB, XYLT2, A4GALT, RPSA, AKR1A1, PRPF4, XPO1, DYNLRB1, GRN, DDAH2, FH, SRSF2, TMED4, BCAM, KPNB1, BUB3, EIF3B, PAM, RPS19, PTPN11, UBXN4, RPL10A, GLG1, GBA1, COCH, UBE2L3, TNPO1, EEF2, MGAT2, TFPI, ANXA5, EEF1G, SPTAN1, PPP5C, PSAT1, PDCD6, SDF4, S100A11, ARPC4, SHPK, IPO5, VIM, LFNG, ERH, ANXA4, UGGT1, SEPTIN10, APEH, NME2, ANXA7, EIF3D, CRYZ, GANAB, HSP90AA1, DSC2, DARS1, NASP, PDCD5, TNC, NECTIN2, HYOU1, RPS3, CTSC, CDC37, ACTR2, HAVCR1, EIF3J, SDC4, RPS12, PPIB, RPL27, HNRNPDL, VASP, HNRNPA2B1, RPS11, VTA1, ATRN, FZD6, ALDH9A1, PFDN2, CST3, CAD, EFNB1, STXBP1, ANTXR1, CCT6A, IGFBP4, CRKL, EEF1B2, PSME3, TPP1, IGF2, B2M, PSMD3, COL12A1, PDGFB, NUDT21, LTBP3, RHOC, AP2B1, CTTN, TKT, RAB6A, NOLC1, CSRP1, C1QL4, TGFB1, OGA, TWSG1, GNB1, GAPDH, PLXNB2, RSU1, SRPX, DYNC1H1, PGLS, SMS, ACTN1, VPS35, COL4A1, FSTL1, VEGFA, DPP3, SEPTIN11, SAE1, MINPP1, PSMD13, CACHD1, MDK, ANXA3, DDX17, SSRP1, DNM1L, GSS, MAT2B, IQGAP1, MELTF, MACF1, HPRT1, TRA2A, LMNB2, TMSB4X, STC1, EXTL2, NSFL1C, NUCLEOLIN, CDCP1, ABRACL, INHBA, PTMA, SND1, AARS1, MCAM, RPL23A, TPI1, LMNB1, GALNT2, COL18A1, CTSA, ALDOC, HMGA1, RNASET2, GART, SNRNP70, USP14, CTSZ, OS9, HSPD1, LDHB, APP, CA11, RPS2, TWF2, CHST3, SEC23A, PRDX5, CBR1, EFTUD2, ADAM15, CSE1L, PIN4, TGOLN2, OTUB1, BOLA2, SNRPD2, DNAJC9, GOT2, ZYX, GNPTG, RHOA, ADISSP, PCBP1, HNRNPH1, B4GALT1, TPT1, LMNA, SH3BGRL, ACTR1A, GMFB, RANGAP1, RDX, BMP1, SEMA4D, SGTA, MGAT4B, SF3B3, CHMP1A, HK1, CSTB, HMGB2, RPLP2, LTBP4, H4C1, HNRNPK, ACTB, ERP29, RCC2, SLC39A10, GAS6, XRN2, GSPT1, ILF3, CNN3, PLIN3, UXS1, PPIC, CLUH, BTF3, YWHAH, ANP32A, COPG1, U2AF2, STIP1, PNP, MICB, KPNA2, PAICS, CCT4, PFDN1, HDGF, SEMA3A, TWF1, RARS1, IMPA1, AKAP12, HNRNPD, HSPG2, DSTN, ACOT7, B4GAT1, GSTP1, APRT, DDB1, AIMP1, CPE, BTD, NUTF2, IGFBP6, CTSB, LAMC2, UBE2V1, APOA1, RPL5, TARS1, YWHAZ, H1-0, RUVBL2, DUT, CFL1, PABPC1, LRP6, COPZ1, HSPA13, HSP90AB1, EIF4A1, PPT1, EEF1D, PPP2R1A, CLU, RNH1, VPS26A, AKR1B1, PSPH, ADAM9, PSMD14, APEX1, EDF1, IGFBP2, NUCB2, COPS4, HSPA8, IL6ST, TRIM28, PRDX1, ATP6AP1, CLTA, MGAT1, EZR, TUBB, EFEMP1, SSB, DPYSL2, RPL7A, EIF4B, PA2G4, ESYT1, TXN, CCT7, ECE1, PRKAR2A, PSMC1, BCCIP, COPE, SRSF3, CAP1, PTBP1, AHNAK, PYGL, CAPZB, NPTX1, DUSP3, ESD, PGK1, QPCT, PSMC4, CALU, API5, COPB1, NONO, HINT1, PRDX2, GPC1, B4GALT3, PRPS1, NPNT, DCPS, ENO2, TPM3, PFDN5, HNRNPA3, DHX15, KIRREL1, STRAP, DAG1, SERBP1, QSOX2, TCP1, FAM3A, CD9, CANT1, SPRING1, PSMD2, PROCR, ITGA3, PLS1, PTPA, PCNA, H2AX, UBA1, SMARCC2, LRP11, ACO1, MAMDC2, CCT8, CACYBP, CCT3, PSME2, SNX12, LDHA, SRI, SUMF2, CLTC, ALDOA, SCFD1, UBA2, CSDE1, PGM1, RACK1, SRSF5, B3GAT3, TMA7, SF3B2, PLOD1, H1-2, PAFAH1B3, TFPI2, PSMD12, VGF, PTGES3, HEXA, BASP1, SPINT2, COL6A2, CLIC4, MYL6, S100A6, PVR, CCN1, COLGALT1, PTMS, RBBP7, TOR1B, LUC7L2, DDAH1, TXNL1, GALNT14, PSG4, TGFBI, PARP1, RPS16, CCT2, ISYNA1, CPD, ADSS2, PROS1, ANXA1, TMPO, EIF3F, CNBP, BANF1, DBNL, ARCN1, HNRNPM, AK2, USP5, THBS1, PCOLCE2, SEMA4B, FARSA, ETF1, ADH5, HNRNPUL2, GSN, SDCBP, YWHAG, RPL4, FXYD2, C1QBP, PSMA3, PDIA3, DDX5, HSPA5, NID1, DLG1, SF1, KTN1, ILF2, SGCE, PLAU, GM2A, SFN, SKP1, LGALS1, SUMO1, HNRNPC, PRSS22, PDXK, TRA2B, NPC2, PSG9, UBE2N, MAN1A1, SHMT2, RNPS1, TXNDC12, RAP1B
Column: mmc3.xlsx-secretome_24h_n2_all_proteins-Unnamed_7

Paper: PMC12005352 (part 2 of 7)
